Paper: PMC11699608
Source: Rummagene, which extracts columns of genes from supplementary tables. Genes are given as human symbols even where the study used another organism, and not in the table's order.

Column: main.nxml-Table_2-Gene
Genes (5): IFNAR1 IFNAR2 JAK1 STAT2 TYK2
